Paper: PMC10311553
Gene lists read by software from the paper's tables and supplementary files (Rummagene). Names were converted to human gene symbols, whatever the organism studied; row order is not kept.

Column: Presentation_1.pdf-3-Against
Caption: CFX-Connect equipment (Bio-Rad, Hercules, CA, USA). Primers used in this study are listed in **Supplementary S1 Table**  Click here for additional data file
Genes (7): BCL2 FCGR1A CD44 CD80 MRC1 CD163 CD14
